Gene lists read by software from the paper's tables and supplementary files (Rummagene). Names were converted to human gene symbols, whatever the organism studied; row order is not kept.

Genes (20): CXCL11, PLAAT4, GZMH, GZMB, PRF1, NKG7, WARS1, FGFBP2, CXCL10, CCL4, PLA1A, IDO1, S1PR5, CCL3, GBP4, KLRD1, CCL4L1, GNLY, CXCL9, GBP1
Column: 41591_2025_3653_MOESM1_ESM.pdf-6-Unnamed_0

Genes (10): CXCL11, CXCL9, IDO1, IL18BP, WARS1, GBP1, CX3CL1, GBP4, CXCL10, PLA1A
Column: 41591_2025_3653_MOESM1_ESM.pdf-7-Unnamed_0

Genes (14): ROBO4, TEK, MALL, RAPGEF5, GNG11, NOS3, PECAM1, ERG, CDH13, CDH5, RASIP1, TM4SF18, MMRN2, ECSCR
Column: 41591_2025_3653_MOESM1_ESM.pdf-9-Unnamed_0

Paper: PMC12092283
